Paper: PMC12182695
Gene lists read by software from the paper's tables and supplementary files (Rummagene). Names were converted to human gene symbols, whatever the organism studied; row order is not kept.

Column: 12935_2025_3855_MOESM6_ESM.docx-2-Gene
Genes (77): MAGEB17, OXSM, ADGRL4, ZNF132, NODAL, CPM, LIX1, C12orf75, MSH3, RABL3, CYP11B2, ZNF484, C9orf72, NDUFC1, NDUFB6, GBE1, AHSA1, IVD, MYO6, AKIRIN1, CHMP1B, ARC, NDUFS1, SCGB3A2, NDUFB10, NDUFA2, SERPINE2, KIF26B, KIF7, IPO9, POU4F1, ARNT, CCT5, TLNRD1, THOC3, NDUFA10, NLGN3, NCKAP1, PPIH, EBLN2, ANO7, GLUD1, LONRF1, WDR44, CNOT1, NIPBL, RPN1, ME1, STAG3, SYT10, SLC3A2, HOXA2, EPAS1, ZCCHC14, LRPPRC, ATG5, GTPBP8, MEAF6, PPY, GSTO1, NDUFA11, CCNC, NDUFB11, RPRD1A, NUBPL, DIAPH1, LGALS13, SKA1, MRRF, KIFC1, SCO2, NDUFS2, PPM1F, MTMR2, RTN4IP1, SLC7A11, GYS1

Column: 12935_2025_3855_MOESM6_ESM.docx-3-id
Genes (9): DIAPH1, STAG3, NDUFB10, NODAL, CPM, KIF7, POU4F1, RPN1, OXSM
